Paper: PMC10854722
Gene lists read by software from the paper's tables and supplementary files (Rummagene). Names were converted to human gene symbols, whatever the organism studied; row order is not kept.

Column: animals-14-00451.nxml-Table_1-Gene_Region
Genes (5): KIT, HPS5, EDNRB, RFWD3, TRPM1
